Source: Rummagene, which extracts columns of genes from supplementary tables. Genes are given as human symbols even where the study used another organism, and not in the table's order.

Genes (14): IL12RB1, CD68, CD3G, IL18R1, IGL, IL6R, IL5, IGH, TGFBR2, IL4, CD14, TLR6, MSR1, TLR4
Column: v1.xml-Table_4-Unnamed_0

Paper: PMC4297571
